Source: Rummagene, which extracts columns of genes from supplementary tables. Genes are given as human symbols even where the study used another organism, and not in the table's order.

Genes (28): HSP90B1, CANX, XPOT, IPO5, KPNB1, CSE1L, PHB1, SLC25A5, XPO1, CLTC, PKM, NUCLEOLIN, ATP2A2, GCN1, IPO9, PRKDC, LRPPRC, RPN1, PHB2, EEF1A1, ATP1A3, RPN2, ATP1A1, GANAB, UGGT1, ATP1A2, ALB, FBXO22
Column: Table_1.DOCX-0-Name
Caption: plasmids expressing Flag-SR-BI, or Flag vector control. Next, the samples were analyzed by MS. **Supplementary Table S1**  Click here for additional data file

Paper: PMC6743029
